Paper: PMC12448905 (part 2 of 2)
Gene lists read by software from the paper's tables and supplementary files (Rummagene). Names were converted to human gene symbols, whatever the organism studied; row order is not kept.

Column: vlaf042_supplementary_data.pdf-63-KCNA3
Genes (47): ALPK2, AMIGO2, AMOTL2, ANXA8L1, ARNT2, CCL26, CCN1, CEMIP, CEP43, CHAC1, CSRNP1, CXCL2, DSP, EDN1, EGR1, ELF3, ERCC6L, FAM241A, FGF1, FJX1, IER3, INHBE, KCNH1, KIFC1, KLF2, LAMP3, LIPT2, MAFF, MB21D2, MYBL1, NEDD9, NFKBIZ, NLRP10, NOG, NRXN3, PDCD1LG2, PRC1, PSAT1, RFXAP, RNF144B, SLC7A5, SPAG1, SPP1, TNFSF15, VLDLR, ZC3H12A, ZNF469

Column: vlaf042_supplementary_data.pdf-68-Unnamed_2
Genes (58): ABCG2, ADAP1, ADCY1, AMD1, ANOS1, ARL4A, ARL4C, BATF3, C1QTNF1, CCDC86, COL4A4, COL6A1, COL6A6, COL7A1, DSP, EHF, FAM111B, GATA6, GBP4, GJD3, GPAT3, HAS2, IL18R1, IL18RAP, IL33R, KIRREL3, KRT18, LIFR, LRRC8B, LRRC8C, LRRC8D, LYPD6, MMP8, MYB, NDP, NIPA1, OLFML2B, PCSK9, PPFIBP2, PTGER4, PTPRE, RGMB, RNF19B, SERPINB2, SIPA1L3, SLC39A8, SLIT2, SMCO2, SPDL1, SSTR2, ST8SIA6, STAR, SYT9, TLCD4, TNFRSF9, TSLP, VCAM1, XAF1

Column: vlaf042_supplementary_data.pdf-69-EDNRB
Genes (54): ATG16L2, BRCA1, BRICD5, CCDC18, CDC7, CKAP2L, CLDN16, CLSPN, COL11A2, CSF1, CXCL3, CXCL5, CYP7B1, DEPDC1B, EFHD2, EIF4A1, ELF3, ELMO3, EXO1, EZH2, FANCM, FAS, FLRT2, FRMD4A, HELLS, HOPX, IDO1, INTS6L, KCNK2, KCNQ5, LYAR, MFHAS1, NKX3-1, NLRP10, NR6A1, OLR1, OSBPL6, PDCD1LG2, PIM2, PLOD2, RNF207, SAMD10, SFMBT1, SLC22A4, SLC4A7, SLCO5A1, SLFN11, SRSF7, TNFRSF8, TUT7, USP49, VEPH1, ZDHHC23, ZNF726

Column: vlaf042_supplementary_data.pdf-70-ORC6
Genes (58): ABTB2, ADAMTS3, ARHGAP11B, ATR, BACC1, BORA, C1GALT1, C5orf34, CCNE1, CD58, CDC25A, CDC6, CEP152, CGNL1, CHAC2, CIP2A, COL27A1, CXCL8, DONSON, DPF1, EAF2, FICD, GABRQ, GALNT1, GEN1, HEATR3, KBTBD8, KCNA3, KIF15, LRP8, MMP19, NAA25, NEFM, NET1, NOP58, NRROS, PARP1, PLS1, POGLUT1, PRR22, PRSS36, PSME2, SELENOI, SELENOT, SIX2, SLITRK2, SMC2, SMC4, SNRPA1, ST8SIA4, SULF1, TAP2, TARBP1, TMEM200A, TP73, TRIM36, UCHL3, ZGRF1

Column: vlaf042_supplementary_data.pdf-71-FABP4
Genes (55): AFF1, ANKLE1, APLN, ATAD5, AUNIP, BID, BIRC2, BNC1, BRI3BP, CCP110, CDCA7, CEP128, CEP83, CKAP2, CPAP, CSPG4, CYLD, DBF4, DMC1, DNMT1, DSN1, ECE2, FAM111A, FBXO5, GAS2L3, GPR68, KDM4D, KPNA2, KRT15, LIN9, MANF, MAT2A, MLKL, NASP, NEIL3, PALB2, PCLAF, PIF1, PKMYT1, POLE2, PSMA3, PSMB10, RAD18, RBBP8, REXO5, SASS6, SLC17A9, SLF1, SUV39H2, TDO2, TLE4, TNFSF13B, ZNF195, ZNF714, ZWILCH

Column: vlaf042_supplementary_data.pdf-72-KLHL23
Genes (61): ANXA2, ATP5MC1, C4orf46, CD24, CEP85, CHRNA5, CNTF, CNTNAP1, DKC1, DNA2, DNAJB9, DTL, ECT2, ENO1, FABP5, FANCI, FARSB, GADD45A, HLA-F, HSPA4L, IKBKE, IL17REL, KIF20B, KNTC1, MASTL, MCM4, MCM6, MCM8, MFSD2A, MYEF2, NCAPD3, NOC3L, NOLC1, NOP16, NUP35, PDCD5, PGM2, PICALM, PNPT1, PPAT, PUS7, RABGGTB, RAD54B, RFC5, SCFD2, SCML1, SEC23B, SLC2A6, SNCAIP, SRSF2, TEDC2, TIGAR, TIMELESS, TOE1, TRIM6, TUBB2B, UTP15, WDR76, ZC3H12A, ZNF100, ZNF367

Column: vlaf042_supplementary_data.pdf-73-TUBG1
Genes (60): ABCE1, AEN, ANP32E, APBA3, ARL9, ATAD3B, AURKA, BRCA2, CENPU, CSE1L, CXCL2, DDX21, DIPK2A, ERAP1, FEN1, GNL2, GPATCH4, GTPBP4, HSPH1, IL36R, KIF1A, LTV1, MAK16, MIS18A, MZT1, NAA15, NANP, NAV2, NME1, NME1-NME2, NOP2, NOP56, NUDT15, NUP107, OTUD6B, PAK1IP1, PARP2, PARPBP, PASK, PDIA4, POLR1C, POP1, PSMC3IP, PSMD14, SERPINB9, SPAG1, SPIN4, TIPIN, TNFAIP2, TOPBP1, TPMT, TUBB4B, UBE2T, URB2, USP13, VRK1, WDR12, XRCC3, ZG16B, ZNF587B

Column: vlaf042_supplementary_data.pdf-74-ERAP2
Genes (60): ACOT7, ACTL10, ACYP1, AFG2A, AGPAT5, ATP2B1, B4GALNT1, BAZ1A, BEND3, CCDC150, CENPI, CISD1, CNOT9, CYCS, DOCK10, EME1, FIGNL1, FJX1, GGCT, GINS3, HAUS6, HES7, HSP90AA1, HSPD1, HYOU1, ITGA6, ITPR2, KIF14, LAP3, MGME1, NDC80, NETO2, NUP205, ORAI1, ORC1, PNO1, POLA1, POLD3, POLE, PRDM1, PRPS2, PUS1, RCC2, REEP1, RPL22L1, SEC11C, SGO2, SLC31A2, SLC5A6, SRPK1, STXBP6, TDP1, TIFA, TJP2, TMEM51, UCP3, UTP4, WDHD1, WDR43, ZNF823

Column: vlaf042_supplementary_data.pdf-75-ARHGAP45
Genes (55): ATAD3A, CA13, CENPN, COL5A3, DDX39A, DNAJC9, DTYMK, E2F1, EIF5A, EXOSC2, FANCG, FKBP11, HAT1, HMMR, HSPE1, ICAM1, IFNAR2, IL15, INO80C, IPO4, IRAK2, LPAR3, NAMPT, NCR3LG1, NUP50, NUP62, PAICS, PCNA, POLA2, POLE3, POU2AF3, PPIF, PPRC1, PRMT1, PTTG1, RBM14, RPP40, RRS1, SFXN4, SH2B3, SLC12A8, SNRPD1, SRM, STAMBPL1, TLCD1, TNIP3, TUBA1B, UAP1, WDR77, WDR89, XPO5, ZDHHC14, ZFP91, ZMIZ2, ZNF267

Column: vlaf042_supplementary_data.pdf-76-PA2G4
Genes (59): AFAP1L1, AGMAT, BUB3, CCDC15, CCT5, CDCA2, CENPL, CEP55, CEP72, CLGN, DCLRE1B, DHODH, DOT1L, DSCC1, DUS3L, E2F3, EGLN3, ENO3, ERN1, GMPPB, HIVEP3, HNRNPAB, IFRD2, KIF22, LRR1, MARCHF3, METTL1, MGLL, MMS22L, MRTO4, MSH2, MTMR10, MYBBP1A, NFKBIB, NUDCD1, NUP153, NUP188, PHF19, PIGW, PKN3, PLXNA1, POLR3G, POLR3K, PPTC7, PRIM1, PRORP, RAD51, RFC2, RFC4, RRP9, SDF2L1, SEH1L, SLC37A4, THEM6, TLR10, TRAF4, UBE2S, ZNF257, ZNF551

Column: vlaf042_supplementary_data.pdf-77-ARHGAP42
Genes (57): BCL7A, C2CD2, CCNA2, CHAF1A, CHEK1, CLSTN3, CTPS1, DAB2IP, DDIAS, FGD6, GINS1, GPR75, GRWD1, INCENP, ITGAV, KLF17, KNSTRN, LGI2, LMNB2, MATR3, MCM3, MCM7, MTHFD1, MYO19, NCAPG2, PFAS, PGP, PIM3, POC1A, POC5, PPAN, QSOX2, RACGAP1, RBL1, RFWD3, RRM1, SLC38A5, SPIB, SPSB1, SPX, STIP1, STX11, TAPBP, THOP1, TMEM38B, TNFRSF10A, TOMM40, TONSL, TOP2A, TRMT6, TUBA1C, UCN2, UHRF1, USP31, VARS1, ZNF124, ZNF670

Column: vlaf042_supplementary_data.pdf-78-HEG1
Genes (62): ABHD3, ALPK2, BOP1, BTN2A2, C9orf72, CD320, CDK5R1, CENPW, CLPB, CLUH, COBLL1, DDX11, DHFR, DHX37, DLGAP5, DUSP10, FKBP4, FUT4, GALNT18, GGH, GNAZ, H2AX, HSPA8, JPT2, KIF11, KIF18A, KIF23, KNL1, MARS2, MATR3, MTFP1, NCAPG, NDC1, NEMP1, NOC4L, NSD2, NUP155, NUP88, NUSAP1, NXT1, OIP5, PCGF5, PDLIM4, POLQ, RSKR, SAPCD2, SEMA7A, SLC25A10, SLC25A13, SLC27A2, SMC1A, TCF19, TEX30, TIMM10, TMEM132B, TNFRSF10B, TNFRSF4, TTLL12, ULBP2, UTP20, WDR4, ZNF850

Column: vlaf042_supplementary_data.pdf-79-CDK1
Genes (60): ADGRE5, ADPRH, ADTRP, ARHGAP11A, ARHGAP42, BUB1B, CDKN3, CENPX, CHAF1B, CHD7, CKS1B, CLN6, COTL1, CYP26B1, DBF4B, DCTPP1, DEPDC7, DHFR, DPY19L1, DRAM1, EIF5AL1, ETS1, EXOSC5, EZR, FLI1, GALE, GINS2, GPAT2, GPHN, GPR176, HMBS, HS2ST1, ITGA2, JAK3, MELK, NPB, NUP85, P3H2, PRR11, PRSS23, RASGRP3, RELT, RNASEH2A, RRP12, SLC19A1, SLC29A1, SLC43A3, SLC6A7, SOD2, SP6, STIL, SUV39H1, SYNGR2, TEDC1, TMEM255A, VEGFC, VPS37C, XRCC2, XYLB, ZNF724

Column: vlaf042_supplementary_data.pdf-80-UCK2
Genes (60): ABL2, ACTBL2, ADORA2B, ALDH1B1, AP1S3, ARHGAP18, ARHGEF28, ATAD2, BDKRB1, CCDC138, CCNB2, CDCA4, CDT1, CENPK, CFTR, CGAS, CHST11, COL8A2, CSPG5, DARS2, DEPDC1, DIAPH3, DOP1B, EPSTI1, FBXO43, FIRRM, FMN1, GMNN, H2AZ1, HAUS8, HMSD, HR, JUNB, KYNU, LAMB3, MAD2L1, MCM5, MYBPC2, MYOZ2, NAV3, PAG1, PAQR4, PHLDA2, PLAU, PODXL, PRC1, PRSS22, RCL1, RFTN1, RHEBL1, RPL39L, SCLY, SERPINB8, SKA1, SLC35E4, TMEM164, TNFRSF12A, TRAIP, TTLL4, VNN1

Column: vlaf042_supplementary_data.pdf-81-CD3EAP
Genes (59): ADAMTS6, ADGRE2, APBB2, ARHGDIB, BARD1, BMPER, BRIP1, C12orf60, CD274, CDK2, CHST2, CITED4, CSF2, CST4, DIO2, EML5, EPHB1, ERRFI1, ESM1, ETV4, FILIP1L, G0S2, GABBR2, GJA1, GLDC, GPRC5A, GRM2, HBD, HEPACAM, HES4, HOXB9, ITGA4, KIF21B, LIF, MCM2, NEK2, NOG, NR2C2AP, NRARP, PANX1, PEX5L, PLAUR, PLCL1, PLCXD2, PLLP, PMAIP1, PTPN3, SDC1, SEMA5A, SERPINE1, SLC20A2, SLC7A7, SLC9A9, TLR1, TLR6, TMCC3, UBASH3B, ZNF215, ZNF93

Column: vlaf042_supplementary_data.pdf-82-NPAS2
Genes (59): ABCB1, ABI3, ACTN3, ANOS1, CCDC81, CCNE2, CILP, CLEC3B, COL19A1, CORO1A, CREG2, CRMP1, CTSH, DBNDD1, DUSP4, EFNB3, EVI2A, FLT1, GDF6, GLI1, HES1, ID1, ID3, IL6, LRAT, LXN, LYPD3, LZTS1, MARCHF4, MCTP1, MGP, MSTN, NGEF, PPL, PTGIS, PTPRH, PTPRN, RASGRP1, RASL12, RND1, RTL3, SLC7A14, SNCB, SPINT2, SPTBN5, STX1B, SYT7, TCF7, TCIM, TENT5A, TFPI2, THSD7A, TIMP1, TINAGL1, TMEM176B, TRPA1, TRPC4, TWIST1, VGF

Column: vlaf042_supplementary_data.pdf-83-FCHO1
Genes (60): ADA, AHNAK2, BAALC, C2CD4C, CAMK1D, CARD11, CHST6, CLSTN2, CTSK, DRAXIN, DUSP2, ECM1, EPHB2, H4C3, HLA-A, HTRA3, HYAL3, ITGA7, KCNF1, KCTD19, KRT80, LONRF2, LSP1, LYPD1, MMP1, MPP1, NHSL2, NHSL3, NPTX1, NR4A2, OSBP2, PALM3, PCSK6, PKD1L2, PTGDR2, RAI2, REP15, REPS2, RERG, SDK1, SDSL, SMOC1, SNCG, SPOCD1, SPRED3, SUSD3, SVIL, SYT12, SYT14, TACC2, TCN2, TENT5C, TIAM1, TLR3, TMEM266, TMOD1, TNFRSF18, TPPP3, TRPV2, VWCE

Column: vlaf042_supplementary_data.pdf-84-MIAT
Genes (50): ANLN, ANOS1, ASPM, BIRC3, BMAL2, CACNA1G, CCDC88C, CD74, CDON, CFB, CHI3L2, CX3CL1, CYFIP2, DACH1, DCBLD2, DGAT2, E2F2, EPHA3, ETV7, GAL, GTSE1, H2BC9, HDAC9, IL32, LAMC2, MAP3K14, MAP3K9, MCM10, MCUB, NFE2L3, NRIP2, NRXN3, PKM, PLEKHG6, POLD1, POU2F2, RASSF5, RIPOR3, SLC7A2, STAG3, TACC3, TMEM132A, TMEM158, TNFRSF1B, TOMM34, TP63, TRAF1, TRIP13, TYMP, WDR62

Column: vlaf042_supplementary_data.pdf-85-SPAG5
Genes (64): ABCC3, ACHE, ASF1B, BIRC5, C3orf52, CADM4, CCL2, CCN4, CD82, CDC20, CDC45, CDCA3, CDX1, CENPA, CENPM, CRYBG1, CYTH4, DERL3, DKK1, DNAH11, DPYSL3, EBI3, FOXM1, GALNT7, GGT5, HBEGF, HTR2A, IFIH1, IGDCC4, IL27RA, IL4I1, KCNN4, KIAA1549L, KIF20A, KIF4A, KLHL4, LIG1, LIPG, LMNB1, MMP9, MYBL2, NECTIN1, NFKB2, NFKBIA, NTSR1, OAS3, PAPLN, PIK3R3, PLA2G3, PLA2G4C, PTGS1, RAD51AP1, RAD54L, RASD1, RELB, RGS1, SACK1D, SLC35F2, SLCO4A1, ST6GALNAC5, SYNJ2, TPX2, TTK, WWC1

Column: vlaf042_supplementary_data.pdf-86-TNFSF4
Genes (61): ARHGAP22, ARHGEF39, BHLHE40, BHLHE41, BMP2, C3, CCNB1, CDCA8, CENPF, CHI3L1, CHTF18, CIT, CKS2, CPM, CRACR2A, CXCL6, DCLK1, DLL4, DOCK2, E2F8, EGR2, EPS8L1, ESPL1, FAM110A, GDF5, HJURP, HMGA1, HROB, IL15RA, IL33, IRF1, KIAA1217, LIMD2, MICAL2, MND1, MOB3B, NCAPH, NT5E, PIMREG, PKIB, RFC3, RHBDF2, RIBC2, RPS6KA1, SGO1, SLC37A2, SOCS2, STRIP2, TESMIN, TNFAIP3, TNFSF11, TNFSF18, TNS3, TRAF2, TRAF3, TRIM47, TROAP, TTC9, ZFHX2, ZSWIM4, ZWINT

Column: vlaf042_supplementary_data.pdf-87-TLR2
Genes (64): ACTC1, ADAM8, ADAMTS4, ANK2, ANKRD1, C21orf58, CADPS, CCDC28B, CCDC3, CCNF, CDC25C, CDCA5, CENPE, CENPO, CHRNA6, CHRNB3, CILP2, CLDN1, CNIH3, CRHBP, CTSS, CXADR, EPHA2, FANCD2, FRMD6, GALNT14, GINS4, IL34, INA, IP6K3, KIF2C, KLF10, LOXL4, LRIG1, MKI67, MTFR2, MYPN, NCEH1, NFKBIE, NOCT, NRG1, NRGN, NTRK3, NUAK2, NUF2, PLK2, PLK4, PLXDC1, PPARGC1B, PTGIR, RECQL4, RHBDL2, ROBO4, SH3RF2, SLC14A1, SPC24, SPC25, STC1, TAF4B, THY1, TICRR, VANGL2, VASH2, XDH

Column: vlaf042_supplementary_data.pdf-88-CXCL1
Genes (64): ADAMTSL1, AKAP5, ANO9, APOBEC3B, AURKB, BUB1, CAPN12, CDCP1, CHST15, COL22A1, CST1, CYP2S1, DCHS1, E2F7, EGFLAM, ENC1, ERCC6L, ESCO2, FDCSP, FOSL1, FRMD5, GAP43, GDNF, GJC1, GP1BA, GPR3, GPR39, GPRC5B, GPRIN1, HASPIN, HHIP, HPGD, HSPA12A, IQGAP3, KIF18B, KIF24, MAMDC2, MICALL2, MTSS1, MYBL1, MYEOV, OPCML, PBK, PLK1, ROBO1, RRAD, RRM2, SHCBP1, SHMT1, SKA3, SLCO2A1, SPHK1, STAP2, TAC3, TAP1, TIPE1, TK1, TM4SF1, TMTC2, TYMS, UBE2C, VXN, WNT10B, ZNF219

Column: vlaf042_supplementary_data.pdf-90-CACNA1G
Genes (64): ACHE, ANLN, ASPM, BIRC3, BIRC5, BMAL2, CCDC88C, CD74, CD82, CDC45, CDON, CENPM, CHI3L2, DCBLD2, DERL3, DGAT2, E2F2, EPHA3, ETV7, GAL, GGT5, GTSE1, HDAC9, IL32, KIF4A, LAMC2, LIPG, LZTS1, MAP3K9, MCM10, MMP9, MYBL2, NFE2L3, NFKB2, NFKBIA, NRIP2, NRXN3, NTSR1, PAPLN, PKM, PLA2G3, PLEKHG6, POLD1, POU2F2, PTGS1, RAD54L, RGS1, RIPOR3, SACK1D, SLCO4A1, SNCB, SPAG5, SYNJ2, SYT7, TACC3, TIMP1, TNFRSF1B, TOMM34, TP63, TPX2, TRAF1, TRIP13, TYMP, WDR62

Column: vlaf042_supplementary_data.pdf-91-KLHL4
Genes (63): ABCC3, ASF1B, BHLHE41, BMP2, C3orf52, CADM4, CCL2, CCN4, CDC20, CDCA3, CDX1, CENPF, CKS2, CRYBG1, CTSH, CXCL6, DKK1, DNAH11, DPYSL3, EBI3, EGR2, FOXM1, GDF5, HBEGF, HJURP, HROB, HTR2A, IFIH1, IGDCC4, IL27RA, IL4I1, IRF1, KCNN4, KIAA1217, KIAA1549L, LIG1, LMNB1, MND1, MOB3B, NCAPH, NECTIN1, OAS3, PIK3R3, PLA2G4C, RAD51AP1, RASD1, RELB, RGS4, RPS6KA1, SLC35F2, SOCS2, ST6GALNAC5, ST8SIA1, TENT5A, TMEM176B, TNFAIP3, TNFSF11, TNFSF18, TNFSF4, TRAF2, TTK, WWC1, ZWINT

Column: vlaf042_supplementary_data.pdf-92-CHTF18
Genes (61): ANK2, ARHGAP22, BHLHE40, CCNB1, CDCA5, CDCA8, CENPE, CENPO, CHI3L1, CHRNA6, CNIH3, CPM, CRACR2A, CTSK, DCLK1, DLL4, DOCK2, E2F8, EPHA2, EPHB2, EPS8L1, ESPL1, FANCD2, FRMD6, GINS4, HMGA1, IL15RA, IL33, KIF2C, LIMD2, LOXL4, LRIG1, MICAL2, MTFR2, MYPN, NCEH1, NFKBIE, NT5E, NTRK3, NUF2, PIMREG, PKIB, PLK4, RERG, RFC3, RHBDF2, RIBC2, SGO1, SLC14A1, STRIP2, TAF4B, TESMIN, TICRR, TLR2, TNS3, TRAF3, TRIM47, TTC9, VASH2, ZFHX2, ZSWIM4

Column: vlaf042_supplementary_data.pdf-93-ANKRD1
Genes (64): ADAM8, ADAMTS4, BUB1, CADPS, CCDC28B, CCDC3, CCNF, CDCP1, CILP2, CLDN1, COL22A1, CST1, CTSS, CXADR, CXCL1, CYP2S1, DCHS1, DRAXIN, DUSP2, E2F7, EGFLAM, ESCO2, GALNT14, GDNF, GPRC5B, GPRIN1, HHIP, HSPA12A, IL34, INA, IP6K3, KLF10, MAMDC2, MICALL2, MKI67, MTSS1, NOCT, NRG1, NUAK2, PBK, PPARGC1B, PTGIR, RECQL4, RHBDL2, ROBO1, ROBO4, RRAD, SH3RF2, SHCBP1, SKA3, SPC24, SPC25, STC1, TAC3, TAP1, THY1, TK1, TLR3, TM4SF1, VANGL2, VXN, WNT10B, XDH, ZNF219

Column: vlaf042_supplementary_data.pdf-94-ENC1
Genes (56): ACSL5, ADAMTSL1, AKAP5, ANO9, APOBEC3B, AURKB, BLM, C2CD4C, C6orf141, CAPN12, CHST15, CLDN4, ELOVL2, EMID1, ERCC6L, EXOC3L4, FANCA, FDCSP, FOSL1, FRMD5, GAP43, GJC1, GP1BA, GPR3, GPR39, HASPIN, HLA-B, INSYN2B, KIF18B, KIF24, L1CAM, MAP3K5, MMP1, MYBL1, MYEOV, NFAM1, OPCML, PNP, RFX8, RRM2, S100A3, SH2D5, SHMT1, SIGLEC15, SLC28A3, SLC44A4, SLCO2A1, SPHK1, SPRED3, STAP2, TMEM200C, TMTC2, TYMS, UBE2C, WNT7B, ZNF90

Column: vlaf042_supplementary_data.pdf-95-KIFC1
Genes (46): ABCB1, ABI3, CENPA, CFB, CIT, CRMP1, CYFIP2, CYTH4, DBNDD1, DUSP4, EFNB3, EPOP, FAM110A, FCHO1, GALNT7, GLI1, ID1, ITGA7, KIF20A, LRAT, LSP1, LXN, LYPD3, MCUB, MPP1, NGEF, PPL, PSMB9, PTPRH, PTPRN, RAI2, RASL12, RASSF5, SLC37A2, SLC7A14, SPOCD1, STAG3, STX1B, TCF7, THSD7A, TMEM158, TMOD1, TROAP, TRPA1, TWIST1, VGF

Column: vlaf042_supplementary_data.pdf-96-ARHGEF39
Genes (60): ACTC1, ADA, ADGRG1, AHNAK2, BAALC, C21orf58, CAMK1D, CARD11, CDC25C, CHRNB3, CHST6, CLSTN2, CRHBP, ECM1, H4C3, HFE, HLA-A, HPGD, HTRA3, HYAL3, IQGAP3, KCNF1, KCTD19, KRT80, LONRF2, LYPD1, NHSL2, NHSL3, NPTX1, NR4A2, NRGN, OSBP2, PALM3, PCSK6, PKD1L2, PLK1, PLK2, PLXDC1, PTGDR2, REP15, REPS2, SDK1, SDSL, SMOC1, SNCG, STMN3, SUSD3, SVIL, SYT12, SYT14, TACC2, TCN2, TENT5C, TIAM1, TIPE1, TMEM266, TNFRSF18, TPPP3, TRPV2, VWCE

Column: vlaf042_supplementary_data.pdf-98-ACTA2-AS1
Genes (47): ACTBL2, ADAM23, ADAMDEC1, ADAMTS3, ADAMTS6, ADCY1, ADGRE2, ADGRE5, ADGRG2, ADGRL4, ADORA2B, ADPRH, ADTRP, AEN, AFF1, AGMAT, AGPAT5, AHR, ALDH1B1, ALPK2, AMD1, ANGPTL1, ANKLE1, ANKLE2, ANP32E, ANXA2, AP1S3, APBA3, APBB2, APOL3, APOL6, AREG, ARHGAP11A, ARHGAP18, ARHGAP42, ARHGAP45, ARHGDIB, ARHGEF28, ARL4A, ARL4C, ARL9, ARNT2, ATAD2, ATAD3A, ATAD3B, ATAD5, ATG16L2

Column: vlaf042_supplementary_data.pdf-99-ATP13A3
Genes (61): ATP1B1, ATP2B1, ATP5MC1, ATP6V1C2, ATP8B4, ATR, AUNIP, B3GALT1, B4GALNT1, B4GALT6, BAMBI, BARD1, BATF3, BAZ1A, BCL2, BCL3, BCL7A, BDKRB1, BEND3, BID, BIRC2, BMP10, BMP2K, BMPER, BNC1, BOP1, BRCA1, BRCA2, BRI3BP, BRIP1, BTG3, BTN2A2, BUB1B, BUB3, C12orf60, C1GALT1, C1QTNF1, C2, C2CD2, C4orf46, C5orf34, C9orf72, CA13, CACNA2D1, CACNB4, CAD, CADPS2, CBX2, CCDC138, CCDC15, CCDC150, CCDC18, CCDC181, COXFA4L3, DEPP1, DIPK2A, FIRRM, SHOC1, TCIM, TEDC1, TEDC2

Column: vlaf042_supplementary_data.pdf-100-CCDC57
Genes (64): CCDC86, CCNA2, CCNE1, CCNE2, CCP110, CCT2, CCT5, CCT6A, CD274, CD320, CD34, CD47, CD58, CDC14A, CDC25A, CDC6, CDC7, CDCA2, CDCA4, CDCA7, CDH13, CDK1, CDK2, CDK5R1, CDK6, CDT1, CEBPZ, CENPI, CENPK, CENPL, CENPN, CENPU, CENPW, CENPX, CEP128, CEP152, CEP55, CEP85, CES3, CFH, CFTR, CGNL1, CH25H, CHAC2, CHAF1A, CHAF1B, CHD7, CHEK1, CHORDC1, CHRDL2, CHRNA5, CHST11, CHST2, CISD1, CITED4, CKAP2, CKAP2L, CKS1B, CLCA2, CLDN16, CLGN, CLN6, CPAP, POLR1G

Column: vlaf042_supplementary_data.pdf-101-CLSPN
Genes (63): CLSTN3, CLUH, CNOT9, CNTF, CNTNAP1, COBLL1, COL11A2, COL19A1, COL27A1, COL4A4, COL8A2, CORO1A, COTL1, CPA4, CPNE8, CSE1L, CSF1, CSF2, CTPS1, CUL2, CXCL2, CXCL3, CXCL5, CXCL8, CYCS, CYLD, CYP26B1, CYP27B1, CYSLTR2, DBF4, DCAF13, DCLRE1B, DCTPP1, DDIAS, DDX11, DDX18, DDX21, DDX39A, DEPDC1, DEPDC1B, DEPDC7, DHFR, DHODH, DHX37, DIAPH3, DIO2, DIO3, DKC1, DLD, DLGAP5, DMC1, DNA2, DNAH14, DNAJB11, DNAJB9, DNAJC10, DNAJC2, DNAJC3, DNAJC9, DNMT1, DOCK10, DONSON, DOT1L

Column: vlaf042_supplementary_data.pdf-102-DPF1
Genes (64): CALHM6, DPH2, DPY19L1, DRAM1, DSCC1, DSN1, DSP, DTL, DUS3L, DUSP10, DUSP5, E2F1, E2F3, E2F5, EAF2, EBNA1BP2, ECE2, ECT2, EDNRB, EEF1E1, EFHD2, EGLN3, EHF, EIF5A, ELF3, ELOVL6, EME1, EML5, ENO1, EPHB1, EPSTI1, ERAP1, ERAP2, EREG, ERN1, ERRFI1, ESF1, ESM1, ETS1, ETV4, EVA1C, EVI2A, EVI2B, EXO1, EXOC6, EXOSC2, EXOSC5, EXOSC8, EXOSC9, EZH2, FABP5, FAM110B, FAM111A, FAM111B, FAM222A, FANCG, FANCI, FANCM, FARSB, FAS, FASTKD3, FBXO34, INSYN2A, RUMY2

Column: vlaf042_supplementary_data.pdf-103-FBXO45
Genes (64): CMKLR2, FBXO5, FEN1, FERMT1, FGD6, FICD, FIGNL1, FILIP1L, FJX1, FKBP11, FKBP4, FLI1, FLRT2, FLT1, FMN1, FRMD4A, FUT4, G0S2, G3BP1, GABRA2, GABRQ, GADD45A, GALNT1, GALNT18, GALNT3, GATA6, GBP4, GEN1, GFPT2, GFRA1, GGCT, GGH, GINS1, GINS2, GINS3, GJA1, GJD3, GLDC, GLRB, GMNN, GMPPB, GNAZ, GNL2, GNL3, GNPTAB, GPAT2, GPATCH4, GPHN, GPR176, GPR68, GPR85, GPRC5A, GRPEL1, GRWD1, GTPBP4, GXYLT1, HAS2, HAT1, HAUS6, HAUS8, HBD, HDGFL3, HEATR3, HEG1

Column: vlaf042_supplementary_data.pdf-104-HELLS
Genes (63): HEPACAM, HES1, HES4, HES7, HGF, HHEX, HIC1, HIVEP3, HLA-G, HMMR, HMSD, HNRNPAB, HPDL, HR, HS2ST1, HSP90AA1, HSP90B1, HSPA14, HSPA4L, HSPA8, HSPD1, HSPE1, HSPH1, HYOU1, ICAM1, ID3, IDH3A, IFI44, IFNAR2, IFRD2, IGSF9, IKBKE, IL12A, IL15, IL17REL, IL18, IL18R1, IL18RAP, IL1A, IL33R, IL4R, IL6, IL7R, IMP4, INCENP, INHBA, INO80C, INTS6L, IPO4, IPO7, IQCK, IRAK2, ITGA2, ITGA4, ITGA6, ITGAV, ITPR2, JAK3, JPT2, JUNB, KBTBD11, KBTBD8, KCNA3

Column: vlaf042_supplementary_data.pdf-105-KCNK2
Genes (56): CGAS, CIP2A, CRACD, KCNQ5, KCNS3, KDR, KIF11, KIF14, KIF15, KIF18A, KIF1A, KIF20B, KIF21A, KIF21B, KIF23, KITLG, KLF17, KLHL23, KNL1, KNTC1, KPNA2, KRT15, KRT18, KYNU, LAMB3, LAP3, LGI2, LHFPL2, LIF, LIFR, LIN9, LMNB2, LRP8, LRR1, LRRC45, LRRC59, LRRC8B, LRRC8C, LRRC8D, LTV1, LUM, LYAR, LYN, LYPD6, LYSMD2, MAD2L1, MAK16, MANF, MAP7, MARS2, MASTL, MAT2A, MCM2, MCM3, MCM4, PRORP

Column: vlaf042_supplementary_data.pdf-106-MCM5
Genes (56): MCM6, MCM7, MCM8, MCTP1, MDN1, ME2, MELK, METTL1, MFHAS1, MFSD2A, MGLL, MGP, MLKL, MMD, MMP10, MMP19, MMP8, MMS22L, MRPL17, MRTO4, MSC, MSH2, MTBP, MTFP1, MTHFD1, MTMR10, MYB, MYBBP1A, MYBPC2, MYEF2, MYO19, MYOZ2, MZT1, NAA15, NAA25, NAMPT, NANP, NASP, NAV2, NAV3, NCALD, NCAPD3, NCAPG, NCAPG2, NCLN, NCOA7, NCR3LG1, NDC1, NDC80, NEDD9, NEFM, NEIL3, NEK2, NEMP1, NETO2, NUCLEOLIN

Column: vlaf042_supplementary_data.pdf-107-NFE2L1
Genes (64): CIMAP1B, NFIB, NFKB1, NFKBIB, NIN, NIP7, NIPA1, NKX3-1, NLRP10, NME1, NME1-NME2, NOC3L, NOG, NOLC1, NOP14, NOP16, NOP2, NOP56, NOP58, NPAS2, NPAT, NPB, NR2C2AP, NR6A1, NRROS, NSD2, NUDCD1, NUDT15, NUP107, NUP153, NUP155, NUP188, NUP205, NUP35, NUP50, NUP58, NUP62, NUP85, NUP88, NUSAP1, NXT1, ODC1, OGFRL1, OIP5, OLR1, ORAI1, ORC1, ORC6, OSBPL6, OSGIN2, OSMR, OTUD4, OTUD6B, P3H2, PA2G4, PAG1, PAICS, PAK1IP1, PALB2, PANX1, PAQR4, PARP1, PARP2, PARPBP

Column: vlaf042_supplementary_data.pdf-108-PASK
Genes (64): PCGF5, PCLAF, PCNA, PDCD1LG2, PDCD5, PDE3B, PDIA4, PDLIM4, PDLIM5, PDPN, PDSS1, PDZD2, PEX5L, PFAS, PGAM5, PGM2, PHLDA2, PICALM, PIGW, PIM3, PINX1, PKMYT1, PKN3, PLA2G4A, PLAU, PLAUR, PLCL1, PLOD2, PLS1, PLXNA1, PMAIP1, PNO1, PNPT1, POC1A, PODXL, POGLUT1, POLA1, POLA2, POLD3, POLE, POLE2, POLE3, POLQ, POLR1A, POLR3G, POLR3K, POP1, PPAT, PPFIBP2, PPIF, PPP1R12B, PPRC1, PPTC7, PRC1, PRDM1, PRIM1, PRMT1, PRMT3, PRPS2, PRR22, PRSS22, PRSS36, PSMA3, PSMC3IP

Column: vlaf042_supplementary_data.pdf-109-PSMD14
Genes (59): OBI1, PSME2, PTGER4, PTPN3, PTPRE, PTRH2, PTTG1, PTX3, PUM3, PUS1, PUS7, QSOX2, QTRT2, RAB13, RABGGTB, RACGAP1, RAD18, RAD51, RAD54B, RANBP1, RANBP6, RAP1B, RARRES1, RASGRP1, RASGRP3, RBBP8, RBL1, RBM14, RBPMS2, RCC2, RCL1, RECQL, RELT, RFC2, RFC4, RFC5, RFTN1, RFWD3, RGMB, RGPD8, RGS7, RIOK1, RNASEH2A, RND1, RNF145, RNF19B, RNF207, RPL22L1, RPP40, RRM1, RRP12, RRP15, RRP9, RRS1, RSPO3, SAA1, SAMD10, SASS6, SCARB1

Column: vlaf042_supplementary_data.pdf-110-SCFD2
Genes (60): SCML1, SCML2, SDC1, SDF2L1, SEC11C, SEC23B, SEH1L, SELENOI, SELENOT, SEMA3A, SEMA3E, SEMA5A, SEMA7A, SERPINB2, SERPINB8, SERPINB9, SERPINE1, SFMBT1, SFXN4, SGO2, SH2B3, SIPA1L3, SIX2, SKA1, SLC12A7, SLC12A8, SLC19A1, SLC19A3, SLC20A1, SLC22A23, SLC22A4, SLC25A13, SLC27A2, SLC2A6, SLC31A2, SLC37A1, SLC38A5, SLC39A8, SLC41A2, SLC43A2, SLC43A3, SLC4A7, SLC5A6, SLC6A7, SLC7A7, SLC8A3, SLC9A7, SLC9A9, SLCO5A1, SLF1, SLFN11, SLIT2, SLITRK2, SMC1A, SMC2, SMC4, SMCO2, SMCO3, SMIM13, SNCAIP

Column: vlaf042_supplementary_data.pdf-111-SNHG25
Genes (62): AFG2A, ARHGAP42, SNRPA1, SNRPD1, SOD2, SOSTDC1, SP6, SPDL1, SPIB, SPSB1, SPX, SQOR, SRFBP1, SRM, SRPK1, SRPRB, SRSF2, SRSF7, SSR1, SSR3, SSTR2, ST8SIA4, STAMBPL1, STAR, STEAP1, STIL, STIP1, STX11, STXBP6, SULF1, SUPT16H, SUV39H1, SUV39H2, SYNGR2, SYT9, TAP2, TAPBP, TARBP1, TCF19, TDO2, TDP1, TEAD4, TFAM, TFPI2, TFRC, THEM6, THOP1, TIFA, TIGAR, TIMELESS, TIPIN, TJP2, TLCD1, TLE4, TLR1, TLR10, TLR6, TMCC3, TMEM132B, TMEM14B, TMEM154, TMEM156

Column: vlaf042_supplementary_data.pdf-112-TMEM164
Genes (62): CEMIP2, TLCD4, TMEM200A, TMEM201, TMEM217, TMEM255A, TMEM33, TMEM38B, TMEM51, TNFAIP2, TNFRSF10A, TNFRSF10B, TNFRSF21, TNFRSF4, TNFRSF8, TNFRSF9, TNFSF10, TNFSF13B, TNFSF15, TOE1, TOMM40, TONSL, TOP2A, TOPBP1, TPMT, TRAF4, TRIM24, TRMT6, TRPC4, TSLP, TSPAN15, TSR1, TTC27, TTLL12, TTLL4, TUBA1C, TWNK, UAP1, UBASH3B, UBE2T, UCHL3, UCK2, UCP3, UHRF1, ULBP2, UNG, UPP1, URB2, USP1, USP13, USP31, USP37, USP49, UTP15, UTP20, UTP4, VARS1, VCAM1, VEGFC, VEPH1, VNN1, VPS37C

Column: vlaf042_supplementary_data.pdf-113-VRK1
Genes (43): TUT7, WBP11, WDHD1, WDR12, WDR3, WDR4, WDR43, WDR76, WDR77, WDR89, WTAP, XAF1, XIRP2, XPO5, XRCC2, XRCC3, XYLB, YRDC, ZC3H12A, ZDHHC14, ZDHHC23, ZFP91, ZGRF1, ZMIZ2, ZNF100, ZNF121, ZNF124, ZNF195, ZNF257, ZNF267, ZNF367, ZNF473, ZNF485, ZNF492, ZNF551, ZNF670, ZNF680, ZNF681, ZNF724, ZNF726, ZNF823, ZNF850, ZWILCH
